Gene lists read by software from the paper's tables and supplementary files (Rummagene). Names were converted to human gene symbols, whatever the organism studied; row order is not kept.

Genes (10): ATP5PF F10 F11 F12 F2 F3 F5 F7 F8 F9
Column: Table_1.DOCX-3-1

Paper: PMC12546214
